Gene lists read by software from the paper's tables and supplementary files (Rummagene). Names were converted to human gene symbols, whatever the organism studied; row order is not kept.

Genes (6): CD274, IL10, CD163, CD4, MRC1, CD68
Column: MOL2-16-3606-s016.docx-0-Correlation_IL7; MOL2-16-3606-s010.docx-0-Correlation_IL7R
Caption: and CD8a but with a low Spearman R value (0.270 and 0.272, respectively) (Table **S6**)  Table S6. Correlation of IL7 expression with markers of immune cells in TCGA database  Click here for additional data file

Paper: PMC9580880
